Paper: PMC8591166
Gene lists read by software from the paper's tables and supplementary files (Rummagene). Names were converted to human gene symbols, whatever the organism studied; row order is not kept.

Column: Table_3.XLSX-DEGs-gene_name
Caption: accounted for about 1.14%, and most genes were distributed between 0 ~ 1 FPKM (**Supplementary Table 3**)  Click here for additional data file
Genes (537): SHANK3 CAPRIN2 MLXIPL ARFIP1 ATXN7L1 NFXL1 USP20 NCAPH2 IL17RE KCNMA1 RHBDF2 HSPA2 CRELD1 NFATC1 MAP4 AGBL5 POSTN SPC25 TNRC6C YPEL1 BBS4 ZNF2 CHD9 ZMYM1 MTA3 RFX3 COQ8B SCAP REPS2 EFEMP1 WNT3A MADD RALGPS1 ANO4 SORCS1 SPIRE1 RPS6KL1 MAGI1 NEB RIPK3 DNAI7 PGF ANAPC15 ATP6V1C2 ARID4B MSI2 SIRT5 ZNF518B MAPK8 TNS3 CLN3 VIP SSBP4 SCAMP4 LGI4 ZBTB39 FHOD3 CHAMP1 NDST2 CCDC85C RASSF4 ZFX SPTAN1 SF1 NFIA SMURF1 TSC1 BRSK2 MPHOSPH6 PLEKHA7 RIF1 RAVER2 ATXN2L ZGRF1 DIP2C FRY SPAG4 MRPL52 ACCS GID8 SEMA5B TAF1B CTNND1 TANK CDHR2 STX16 ZBTB20 TCF4 MARK2 PRPF3 FGFRL1 SLC27A1 CLP1 TIPIN TRIM2 SLC6A9 PDP1 FAAP20 TNS2 ERC1 IGF2BP2 TRAF1 DEPDC5 MBTD1 SEMA4A PIKFYVE BNC2 AGER ZZZ3 METTL25 CLEC16A MECR AMOTL1 LRP3 EHBP1 PRRC2B TPX2 RERE EZH1 COL16A1 PLCB4 TMEM267 PGAP2 TNS1 SIPA1L3 CHRNB3 BAZ2B HNRNPUL1 SLC25A36 GRIK5 SLC7A4 ARMCX4 ADIRF IPO11 SEMA4D ATXN2 ATXN1 CA11 RPS24 DNMT3A FLYWCH1 TMEM154 DLG5 CR2 SLC37A4 PPP1R13L EMSY ZNF3 AFMID EPB41 UTRN DOT1L MOV10 EPS15L1 CREB1 AFF1 ARHGEF19 RBMS1 FBXL12 KIAA1217 DUSP16 DAPK1 RASGRP3 ZNF263 CIDEA SMARCC2 AKR1A1 TYW2 FAT1 NCAPD3 LRRC2 USP50 RBM3 EGR4 FLNB ORAI2 BAX TPM3 TCF7L2 IGF2BP3 LLGL2 PELP1 ZMIZ1 LAMB1 HPGDS USP3 ZBTB7B FAM234B GRAMD1A TPRA1 RMDN3 USP25 ATF6B ELL3 ZNF333 POT1 ZNF7 ZNF609 NABP1 SLC25A3 UBE3D DAB2 TRA2A DLG1 LPGAT1 ZBTB21 USP37 CHST15 TANC1 BORCS7 HDAC5 PIGW AGL TBC1D5 DGKE ABL2 ZSCAN20 TRPM6 AAK1 CPT1C GADL1 DSTYK MTHFR DHX34 STRADA SP140 EPC1 CHRNB1 KMT2C BCAS3 ADGRL3 NKTR INVS LIMCH1 NFIB ERMARD ABCC5 PSD4 CSNK1A1 FAM20B ACVRL1 MEA1 ZNF618 PGS1 PPP6R1 EMC1 TRPM3 ENTR1 BCAR3 DYSF SRRM2 TPRKB LURAP1 CPEB1 PEG3 ABI3BP FRYL KDM5C RGS7 RPH3A ATP2A3 ANK1 IGSF3 CLCN3 AGPAT1 CASZ1 ZNF554 OSBPL3 RAB19 FGFR1 RESF1 ZNF792 SUPT20H ANGPTL6 MYO5A TRDN EIF4G3 RGL2 FRMD1 PLEKHG3 PTPRE SIGLEC10 LPIN1 PRKCG RGS8 MAP2 INPP5B ULK1 PABPC4 ANKRD35 PPIP5K1 UBA7 AGPAT4 TMEM131 R3HDM1 AKAP11 ANKRD16 GRIN1 SAP130 APLF RBM27 RBBP8 PCM1 COL6A3 ZNF532 PHTF1 RNF111 JADE1 PRKD2 FAM13A PDE7B KRT24 ROCK2 TTC38 MIPOL1 PRXL2A IGF1 TNFRSF19 LSS NMS PIGQ FXR1 MTCL1 NMRK1 STRIP2 RUFY2 HERC1 DENND1A ELN NHSL1 TRAFD1 NUMB OBSCN PDZD2 LIMS2 UBAP2L POU2F3 SPHK2 PKN3 POLK SGCD CACNA1C ZNF385A ERCC6 PRDM2 RAB11FIP5 AGFG1 CTBP2 NEK1 TMEM183A ZNF451 TMEM164 SORBS1 ZNF444 EIF4G1 CDK1 BMPR1B CUX1 CHD6 MX2 CDK12 ERRFI1 PHLDB1 PCMTD1 RBL1 DSCC1 ARIH1 MVK TM4SF18 KLF4 TPBG MBD6 IFT140 STARD9 ITPR2 CCNB3 PTPRK ARHGAP17 MAST2 MCM9 METTL22 EYA4 ZNF605 ARHGEF28 INSR DNMT1 TRAPPC9 HIVEP1 KIF21A IP6K1 SYNGAP1 PTPRM PLEKHN1 RAB36 TTC9B PTCH1 MLH3 ERI3 GPR75 TNNT2 CEP83 NAV2 SH3PXD2A SFT2D2 SP110 DNAJB2 CKAP5 EPB41L1 LPP SPEG DHRS7B CD84 MKKS PNISR ABCC1 POGZ TCP11L1 MAGED2 TRAK1 STN1 PRRG1 TAOK2 XG IRF3 PGAM5 SETD3 THOC5 ARHGEF6 DTNA AMZ2 TPMT DTX2 UBR3 WRN LMTK2 TRPC7 BIN1 SCUBE2 CDC42BPG MYRF BCL2L13 BAHCC1 UACA CELF2 ELF5 CORO2A SDR42E1 ZFP62 SGPL1 ARMC9 ZBTB49 MPV17 NAV1 NFIC CLPB DST SMIM19 PLXNB1 PMEPA1 ISLR CLASP2 NEK7 GPANK1 PTPRD LTBP3 CC2D1B CADPS BRD8 IMMT DTWD1 GPD2 ATOSB LPIN3 CGNL1 MAPK8IP3 GSE1 PRMT2 RGS12 NBEA PDE4D STAU2 NFRKB COCH TAF2 ITGB6 CEP290 DZIP3 SMG7 TYK2 MTHFSD SYNJ1 COL11A2 NIN MDFI NTRK3 BAZ2A ANKRD6 TBC1D16 EIF4E3 ST3GAL6 ARHGAP29 CPEB2 BRCA1 CAPN1 M6PR PTPRS CHEK2 DPAGT1 PHACTR4 SPRTN LMBR1 ZNF385B PHETA2 MCTP2 KIF3A TRIM32 NRXN2 DPF1 CLVS2 PPP1R10 FAM91A1 TRIM36 NPY1R WDR26 MTMR3 TRPV3 NAA35 MME MICAL3 SPAG5 TTC27 TEX22 NAP1L1 MAPKAP1 RTKN PAN2 MIER1

Column: Table_3.XLSX-UP-gene_name
Caption: accounted for about 1.14%, and most genes were distributed between 0 ~ 1 FPKM (**Supplementary Table 3**)  Click here for additional data file
Genes (278): STRADA LRRC2 MAGI1 TEX22 CLCN3 JADE1 IGF2BP3 MLH3 BCAS3 LRP3 DHRS7B LLGL2 CREB1 PPP1R10 TNS3 IMMT FLYWCH1 SIPA1L3 NKTR USP50 WNT3A LPGAT1 NFRKB CLN3 FGFR1 ARIH1 RGL2 FHOD3 ZNF333 MICAL3 BAHCC1 MADD NIN ABI3BP TRAFD1 AKAP11 PRRG1 SEMA4D CASZ1 ERMARD SPAG4 CA11 NEK1 SCAP NMRK1 ATXN7L1 STX16 SPIRE1 TRA2A POGZ IGF2BP2 EIF4G1 MARK2 DLG5 MPV17 TMEM131 PRMT2 GSE1 DUSP16 NFATC1 DPF1 TCP11L1 IRF3 EYA4 MTCL1 TANC1 CHST15 BBS4 ARMCX4 PHETA2 NFIA CKAP5 PIGQ TNNT2 KIF3A NDST2 MCTP2 ZBTB20 CAPN1 EFEMP1 ROCK2 SP110 AGPAT1 NCAPH2 ANKRD6 BCAR3 STARD9 ACCS ZMYM1 UACA AGFG1 SF1 MTHFSD TPBG CLVS2 FLNB NFIB PLEKHN1 SSBP4 BAZ2B XG PLCB4 COQ8B RBL1 ANAPC15 FRYL TMEM154 TTC27 ARHGAP17 POU2F3 CTNND1 ATXN1 DTNA NHSL1 IL17RE DGKE UBAP2L SEMA4A GRIK5 ERRFI1 TPMT LTBP3 ACVRL1 GPR75 BNC2 BAX CEP83 OBSCN PGS1 FAM13A PRPF3 PDZD2 RBBP8 RUFY2 SH3PXD2A SPHK2 BIN1 MAPKAP1 AFF1 NCAPD3 PHLDB1 ZBTB7B SMG7 ZNF605 DSCC1 TRDN BRCA1 ITGB6 KCNMA1 PLEKHG3 METTL22 PSD4 EZH1 ELF5 TSC1 NAA35 RIF1 ZBTB49 SUPT20H CDC42BPG TAF2 ZNF7 RFX3 TNRC6C KRT24 SLC7A4 ARHGEF6 ULK1 CUX1 WDR26 SPC25 DHX34 ATXN2L ANKRD16 IFT140 RAVER2 ANGPTL6 AGBL5 PNISR PRXL2A DYSF BCL2L13 RAB19 DST FXR1 RIPK3 PTPRK PTPRD CHRNB1 PTCH1 SPRTN TANK UBA7 LPIN1 NFIC TNS2 RESF1 R3HDM1 NBEA CDK1 EMSY EPC1 KIF21A DIP2C BRD8 LPP TCF7L2 ISLR RBM3 DTX2 ABCC1 ADGRL3 AMZ2 GRIN1 LAMB1 SIRT5 ZNF451 MX2 SORBS1 THOC5 EPB41L1 SMARCC2 GADL1 SPTAN1 GPD2 NFXL1 SORCS1 PHACTR4 DNAJB2 ARMC9 ERC1 BRSK2 RPS6KL1 USP3 CCDC85C FAT1 EPB41 TPX2 PPP6R1 TBC1D16 CR2 LIMCH1 MEA1 TRPM3 FRY MYO5A CSNK1A1 CDHR2 CDK12 POT1 LPIN3 CPEB1 IPO11 CHEK2 COCH KMT2C NEB ITPR2 PCM1 UTRN FAM234B ZNF263 SYNGAP1 OSBPL3 STRIP2 RMDN3 SMIM19 PCMTD1 ZNF618 CTBP2 RAB36 SRRM2 METTL25 DAPK1 TMEM164 MOV10 ANK1 PIGW

Column: Table_3.XLSX-DOWN-gene_name
Caption: accounted for about 1.14%, and most genes were distributed between 0 ~ 1 FPKM (**Supplementary Table 3**)  Click here for additional data file
Genes (281): TPRA1 PMEPA1 GPANK1 MBTD1 SCAMP4 USP20 ARHGAP29 ADIRF HNRNPUL1 INSR BAZ2A PLXNB1 LMBR1 STARD9 HDAC5 TM4SF18 DNMT3A NAV1 NAP1L1 DHRS7B MAGED2 PLEKHA7 ATXN2 PDP1 VIP TNS1 SLC27A1 TRIM2 LSS TRPV3 ARID4B ORAI2 PTPRM CLASP2 ANO4 FAAP20 AFMID RBMS1 TIPIN ZSCAN20 KCNMA1 NUMB IGF1 ZNF2 STN1 ABI3BP AKR1A1 TMEM267 NTRK3 ATF6B SLC25A3 CLP1 AGL NMS LGI4 CPT1C GRAMD1A MAST2 SYNJ1 MYRF EHBP1 MDFI HSPA2 DOT1L ZNF609 CHRNB3 SCUBE2 PHTF1 ANKRD35 TNFRSF19 BAZ2B CORO2A PKN3 PEG3 MARK2 RTKN NCAPD3 KIAA1217 NAV2 ZNF554 DAB2 SP140 HERC1 ZNF385A INVS ZNF532 NPY1R MIER1 KLF4 CRELD1 CC2D1B MSI2 TYW2 ARHGEF19 AAK1 NRXN2 CHAMP1 DNAI7 COL16A1 DEPDC5 CACNA1C TRIM32 DSTYK PRKD2 RASSF4 MTMR3 PGF PIKFYVE USP37 SHANK3 CEP290 EMC1 ZBTB21 SLC6A9 TPRKB LMTK2 MAP2 TTC38 TBC1D5 WRN SLC37A4 SIGLEC10 PELP1 PGAM5 MIPOL1 M6PR CHD9 FAM91A1 PAN2 SDR42E1 POLK MTA3 ST3GAL6 UBR3 PABPC4 ZMIZ1 RIPK3 MKKS ZNF618 RPS24 ABL2 TMEM183A ZZZ3 DNMT1 CADPS STAU2 MTHFR RPH3A DZIP3 TCF4 FAM20B BCAS3 PGAP2 RHBDF2 DLG1 MAP4 YPEL1 BMPR1B AGPAT4 MLXIPL AMOTL1 TMEM164 ENTR1 EPB41 MICAL3 PRDM2 IL17RE SMURF1 PTPRE ATP2A3 MBD6 MTCL1 NEK7 TTC9B ELL3 ZNF444 RGS8 IGSF3 UBE3D APLF TRPC7 TRPM6 PPP1R13L FRMD1 SLC25A36 ATOSB PPIP5K1 ABCC5 BORCS7 RGS7 RAB11FIP5 ARFIP1 TRIM36 RGS12 ELN SEMA5B MPHOSPH6 SGPL1 INPP5B RBM27 SAP130 EGR4 IP6K1 MECR ZFP62 NABP1 ROCK2 EIF4E3 PDE4D DTWD1 SFT2D2 ATXN2L COL6A3 HIVEP1 CLEC16A CD84 MAPK8 FGFRL1 FBXL12 MRPL52 ZNF385B ARHGEF28 DPAGT1 ZNF792 PDE7B MAPK8IP3 TRAK1 PTPRS SETD3 ERI3 ZNF518B LIMS2 GID8 ATP6V1C2 ZBTB7B USP25 PRRC2B SPTAN1 SPAG5 RERE POSTN CPEB2 COL11A2 CGNL1 SGCD PRKCG ZFX TRAPPC9 RALGPS1 MME EYA4 HPGDS KDM5C CIDEA RNF111 ZNF3 MCM9 TRAF1 SPEG ZGRF1 TAOK2 CLPB CAPRIN2 EIF4G3 TPM3 MVK TAF1B LURAP1 REPS2 TYK2 ZBTB39 CHD6 DENND1A CCNB3 NEB ERCC6 LLGL2 RASGRP3 AGER CELF2 EPS15L1
